Gene lists read by software from the paper's tables and supplementary files (Rummagene). Names were converted to human gene symbols, whatever the organism studied; row order is not kept.

Genes (7): GLA, IDUA, GAA, GALC, SGSH, ARSA, GBA1
Column: life-15-00070.nxml-Table_1-Mutated_Gene

Genes (11): GALC, SMPD1, IDUA, HEXA, HEXB, GLB1, GAA, ARSA, NPC1, IDS, GBA1
Column: life-15-00070.nxml-Table_2-Mutated_Gene

Paper: PMC11766495
